Paper: PMC8645336
Gene lists read by software from the paper's tables and supplementary files (Rummagene). Names were converted to human gene symbols, whatever the organism studied; row order is not kept.

Column: LSA-2021-01287_SdataF1.xlsx-Fig_1B-Mean_Activity_Control
Genes (32): USP21, BAP1, OTUB1, USP28, USP36, USP4, USP30, USP19, USP8, OTUD6A, CYLD, USP7, OTUD3, USP45, STAMBPL1, OTUD1, JOSD1, USP15, USP11, JOSD2, OTUB2, UCHL5, USP2, USP16, USP5, USP20, USP25, USP17L2, USP6, UCHL1, OTUD6B, UCHL3
